Paper: PMC12578743
Gene lists read by software from the paper's tables and supplementary files (Rummagene). Names were converted to human gene symbols, whatever the organism studied; row order is not kept.

Column: 10238_2025_1825_MOESM2_ESM.xlsx-2-Supplemental_Table_S2_Analyzed_genes_of_the_Notch_pathway
Genes (30): ADAM10 ADAM12 ADAM17 APH1A APH1B CNTN1 CNTN6 DLL1 DLL3 DLL4 DTX1 DTX2 DTX3 DTX3L DTX4 HDAC1 HDAC2 ITCH JAG1 JAG2 NCSTN NEURL1 NOTCH1 NOTCH2 NOTCH3 NOTCH4 NUMB NUMBL PSEN1 PSEN2

Column: 10238_2025_1825_MOESM2_ESM.xlsx-2-Unnamed_3
Genes (30): CREBBP CTBP1 CTBP2 CUL1 EP300 FBXW7 HES1 HES2 HES4 HES5 HES7 HEY1 HEY2 HEYL KAT2A KAT2B LFNG MAML1 MAML2 MAML3 MFNG NCOR1 NCOR2 PSENEN PTCRA RBPJ RBPJL RFNG SKP1 SNW1

Column: 10238_2025_1825_MOESM2_ESM.xlsx-3-Supplemental_Table_S3_Expression_levels_of_the_Notch_pathway_genes_in_GIACs
Genes (60): ADAM10 ADAM12 ADAM17 APH1A APH1B CNTN1 CNTN6 CREBBP CTBP1 CTBP2 CUL1 DLL1 DLL3 DLL4 DTX1 DTX2 DTX3 DTX3L DTX4 EP300 FBXW7 HDAC1 HDAC2 HES1 HES2 HES4 HES5 HES7 HEY1 HEY2 HEYL ITCH JAG1 JAG2 KAT2A KAT2B LFNG MAML1 MAML2 MAML3 MFNG NCOR1 NCOR2 NCSTN NEURL1 NOTCH1 NOTCH2 NOTCH3 NOTCH4 NUMB NUMBL PSEN1 PSEN2 PSENEN PTCRA RBPJ RBPJL RFNG SKP1 SNW1
